Paper: PMC10954617
Source: Rummagene, which extracts columns of genes from supplementary tables. Genes are given as human symbols even where the study used another organism, and not in the table's order.

Column: 41467_2024_46740_MOESM4_ESM.xlsx-qPCR_Primers_human-Target_gene
Genes (47): KCNJ11, FGFR2, PDX1, SOX17, FOXA2, NEUROD1, GLI2, FZD7, ISL1, MAFA, HNF1B, SOX9, LAMC2, NKX2-2, GATA6, NANOG, MAFB, DLL3, PTCH2, GAPDH, GATA4, FZD8, IHH, DKK2, GLI1, PAX6, PAX4, FGFR4, GCG, FZD3, ITGA1, SOX2, RFX6, NPTX2, WNT2, POU5F1, DRAXIN, FEV, DLK1, INS, NKX6-1, PCSK1, SST, ONECUT1, SFRP1, CDKN1A, GCK

Column: 41467_2024_46740_MOESM10_ESM.xlsx-Figure_2g-Unnamed_1
Genes (7): GCG, KCNJ11, PDX1, NEUROD1, NKX2-2, INS, NKX6-1

Column: 41467_2024_46740_MOESM10_ESM.xlsx-Figure_3-Unnamed_1
Genes (11): ISL1, NKX2-2, NKX6-1, NEUROD1, PAX4, GATA6, GATA4, SOX17, SOX9, FOXA2, PDX1

Column: 41467_2024_46740_MOESM10_ESM.xlsx-Figure_5b-Unnamed_1
Genes (11): RFX6, WNT5A, NEUROD1, TEAD4, NKX2-2, AXIN2, NKX6-1, PAX4, LAMC2, GATA6, PDX1

Column: 41467_2024_46740_MOESM10_ESM.xlsx-Figure_5c-Unnamed_1
Genes (8): PCSK1, NKX6-1, NKX2-2, GCG, INS, NEUROD1, PDX1, SST

Column: 41467_2024_46740_MOESM10_ESM.xlsx-Supplementary_Figure_1e-Unnamed_1
Genes (6): POU5F1, ISL1, GATA6, SOX2, NANOG, GATA4

Column: 41467_2024_46740_MOESM10_ESM.xlsx-Supplementary_Figure_1f-2_-ΔΔCT
Genes (10): FEV, GCK, PCSK1, MAFB, ITGA1, INS, NKX6-1, PDX1, KCNJ11, PAX6

Column: 41467_2024_46740_MOESM10_ESM.xlsx-Supplementary_Figure_2j-Unnamed_1
Genes (7): GATA4, AFP, ISL1, GATA6, CDX2, SOX2, SERPINA1

Column: 41467_2024_46740_MOESM10_ESM.xlsx-Supplementary_Figure_3b_c-Unnamed_1
Genes (11): SST, PCSK1, GCG, INS, PDX1, NEUROD1, NKX6-1, MAFB, KCNJ11, NKX2-2, PAX4
